Paper: PMC5896562 (part 65 of 67)
Gene lists read by software from the paper's tables and supplementary files (Rummagene). Names were converted to human gene symbols, whatever the organism studied; row order is not kept.

Column: NIHMS882515-supplement-Supp_Table_4.xlsx-GSEA_Genesets_Analyzed-Unnamed_385
Caption: to annotate differentially enriched biological pathways (Fig. 2b, c, Extended Data Fig. 4, and **Supplementary Table 4a–f**)
Genes (79): ACIN1, ALDH9A1, ALOX15, ANAPC11, ATF1, ATP6V1C1, BID, BPNT1, CDK12, CDT1, CEP164, COG7, CORO2A, DCP2, DEK, DZIP3, EIF2AK1, ENPP2, EPHX1, ERC1, ERCC5, ERLIN2, FCGR2A, FGF13, FNDC3B, FOXO1, FOXO3, FUT4, GCHFR, GMCL1, GPD2, GSDMD, HELLS, HES1, HSF2, IGF2BP3, ILF3, JDP2, KAT8, KCTD20, MAMLD1, MBNL2, MDH1, METTL13, MPP2, NATD1, NBEAL2, NCAPG, NDUFB5, OS9, PEPD, PEX6, POLRMT, PRKCA, RBM19, RBM45, RFC2, RFX3, RIMKLA, RSU1, RUNX1, SHROOM4, SLC25A1, SLC25A43, SMG7, STK3, STOM, THEMIS2, TINF2, TNFAIP6, TPRG1L, TRPS1, TUFM, UCN, UFSP2, UTP4, WASHC3, ZMAT3, ZRANB2

Column: NIHMS882515-supplement-Supp_Table_4.xlsx-GSEA_Genesets_Analyzed-Unnamed_386
Caption: to annotate differentially enriched biological pathways (Fig. 2b, c, Extended Data Fig. 4, and **Supplementary Table 4a–f**)
Genes (80): API5, ARL4D, ATP5F1E, BMI1, BMP2K, CALCOCO2, CD151, CDK3, CEP57, CHEK1, CHSY1, COL2A1, COL6A1, COL9A1, CREBL2, CTTN, EIF2D, ELP4, EMP1, EMP3, ENPP3, ERCC4, FAM107B, FOSB, FOXO4, GCLC, GNG12, GPRASP2, GSK3B, GSTA4, GTPBP1, H4C3, IFNAR2, KAT6B, KCNK2, LASP1, LRP11, LZTFL1, MAPRE1, MDH2, MFGE8, MPP3, MRPL23, MTAP, MTCH1, MX1, NAA10, NAB2, NDFIP1, NDST2, NOL6, OFD1, P4HB, PABPN1, PARP1, PDAP1, POLI, PPP4C, PRKDC, PSMA4, PTPN13, SEMA4B, SERBP1, SMAD5, SNX1, SOX21, SPP1, SSBP2, ST8SIA5, TAF1D, TCEA1, THYN1, TMA16, TMT1A, TRIM38, UBAC1, UBE2F, UBE3C, XPO1, ZNF565

Column: NIHMS882515-supplement-Supp_Table_4.xlsx-GSEA_Genesets_Analyzed-Unnamed_387
Caption: to annotate differentially enriched biological pathways (Fig. 2b, c, Extended Data Fig. 4, and **Supplementary Table 4a–f**)
Genes (79): ACAN, ACVR2A, ACYP1, AEN, APOOL, ARID1A, B3GNT5, BLTP1, CD74, CEP43, DAG1, DCTPP1, DLX1, DUSP5, DUSP9, EIF3G, ELP4, FSCN1, GEMIN4, GSS, GSTP1, H2BC11, HAT1, HECTD4, HK1, IFT46, KAT2B, KAT6A, KAT7, KAT8, KDM5B, KIF3B, KIZ, LIMCH1, MAPK14, MBOAT7, MFSD6, MTA1, MTOR, NCOA6, NEO1, NOL6, NR6A1, NRXN1, NSUN6, OAF, PCLAF, PGK1, PHF20L1, PIM3, PNPLA2, POLR3K, PRMT6, PTGR1, PTOV1, PXDN, RABGAP1, RAD17, RBMX, RPL22L1, SEPHS2, SH3D19, SH3GLB1, SH3YL1, SLC20A1, SLC2A1, SREBF1, STK38L, SUCLG1, SUFU, SUPT16H, TMEM154, TNFRSF1A, TRIM36, UBQLN2, ULBP2, USP18, YME1L1, ZSCAN12

Column: NIHMS882515-supplement-Supp_Table_4.xlsx-GSEA_Genesets_Analyzed-Unnamed_388
Caption: to annotate differentially enriched biological pathways (Fig. 2b, c, Extended Data Fig. 4, and **Supplementary Table 4a–f**)
Genes (77): ACOT7, ACVR2B, ATRIP, BCCIP, BCL10, BPGM, CNNM2, DCAF1, DCTN4, DHX9, DNAJC18, DVL3, EFNB1, EGR2, ELMO1, ELP3, ERCC1, FAM171A1, FHL3, FOXK2, GBA1, GLTP, GPD1, H1-2, HACD1, HDHD3, HSPA4L, HTATSF1, IFNAR1, KAT6B, KAT8, LAMB1, LGR5, LST1, LYPLA1, MAPK12, MEIS1, MKS1, MLF1, NAPG, NCDN, NDUFA5, NUP107, NUP54, OARD1, PCGF2, PIGP, PLAT, PNO1, PPID, PRMT5, PRR13, PYCARD, QTRT2, RAPGEF1, RCAN3, RIOK3, SLC30A5, SLC31A1, SMC2, SNRPB, SNX7, SOCS2, SWAP70, TAF4, TBC1D19, TEF, TGFB2, TIAL1, TRRAP, UBE2D3, UCP2, USP32, XIAP, ZKSCAN1, ZMYM4, ZNF43

Column: NIHMS882515-supplement-Supp_Table_4.xlsx-GSEA_Genesets_Analyzed-Unnamed_389
Caption: to annotate differentially enriched biological pathways (Fig. 2b, c, Extended Data Fig. 4, and **Supplementary Table 4a–f**)
Genes (77): AHCTF1, APBA3, APC, ATIC, AUH, BCL9, BRWD1, BUD31, CC2D1A, CD81, CDC37L1, CFLAR, CMIP, CYBRD1, DACH2, DHRS11, DICER1, DLAT, ELMOD2, ELOB, ELP2, ERBB3, ERCC3, ETHE1, GABPB2, GCLC, GNG2, GTF2F2, HBS1L, HDAC11, HSD17B4, HSF4, HTATSF1, HVCN1, IGF2BP3, INSIG1, KAT6A, KDM7A, LMTK2, MAN1C1, MCM3AP, MLH3, NCAPH2, NMT1, NQO2, NT5E, OIP5, PCNP, PDK4, PFKP, PHF5A, POLA2, PPM1E, PRDX1, PSMA6, PSRC1, RHOA, RIPK2, RPS7, SC5D, SLC35A3, SLIT1, SNCAIP, SOCS3, SPATA13, STOM, TAF15, TGFA, TMT1A, TNFRSF25, TRIP6, TRPC1, TSPAN8, UGT8, VPS41, YTHDC1, ZMYM3

Column: NIHMS882515-supplement-Supp_Table_4.xlsx-GSEA_Genesets_Analyzed-Unnamed_390
Caption: to annotate differentially enriched biological pathways (Fig. 2b, c, Extended Data Fig. 4, and **Supplementary Table 4a–f**)
Genes (74): ACVR1, ACYP1, ADAR, ANK3, ATP5MC1, B4GALT5, BAX, BTG2, CARD8, CAST, CDYL, CHAC2, CTTN, CYCS, CYP27A1, DIAPH2, DNM1L, DOK1, ECSIT, EIF4B, EIF4EBP1, ELOVL1, EML5, ENTREP1, EPHB4, EPHX2, EPRS1, ERCC2, FECH, FGL2, GDI2, GRK3, GSTM3, H2AC4, HOMER1, HRK, IFNAR2, IL6ST, ING1, KAT6B, KDM8, KEAP1, KIF22, KIF4A, LMCD1, MAPKAPK2, MCL1, MRTO4, MVD, MYO6, NCAPD2, NOL3, PDCD4, PIF1, PPP5C, PTPRZ1, RCBTB1, RHOT1, RNF11, RRM1, SMC5, SMIM14, STC2, TIMM17B, TNFRSF1A, TP53INP1, TPCN1, TPRA1, TUBA1A, UBQLN2, UNG, USP16, WASL, WBP4

Column: NIHMS882515-supplement-Supp_Table_4.xlsx-GSEA_Genesets_Analyzed-Unnamed_391
Caption: to annotate differentially enriched biological pathways (Fig. 2b, c, Extended Data Fig. 4, and **Supplementary Table 4a–f**)
Genes (75): ACVR2A, ADCK2, AFF2, AGPAT1, AMFR, APC, APP, AURKB, BMPER, CASKIN2, CITED4, COPS8, CUL7, DERL2, DNAJB11, EIF4EBP1, ELP4, ERO1A, FAHD2B, FANCG, FBLN1, FBN2, FKBP2, FUCA1, GOLGA4, HOXD8, HRK, IFIT1, IFRD1, IFTAP, IL13RA1, JUND, KAT6A, KCNN4, KIAA0040, LMNB1, LSM5, MCL1, MEN1, MMD, MORF4L2, MSH3, MTA3, MZF1, NCOR1, NDUFA8, NDUFA9, NDUFAF7, NKX2-3, NOTCH3, NUDT2, ODC1, PHTF2, PIK3R2, PLAUR, PLEKHG1, PRIM2, PTPRD, PUM1, RAB1B, RAD21, RIN2, SCUBE1, SNRNP25, SNX6, SP100, TBL3, TLK2, TUB, TWF1, UGT8, VGLL4, ZMYM6, ZNF189, ZNF91

Column: NIHMS882515-supplement-Supp_Table_4.xlsx-GSEA_Genesets_Analyzed-Unnamed_392
Caption: to annotate differentially enriched biological pathways (Fig. 2b, c, Extended Data Fig. 4, and **Supplementary Table 4a–f**)
Genes (71): ACVR1B, ACVR2B, ARHGEF2, AUTS2, BAALC, CD70, COQ10B, CROT, CTNNBIP1, DGAT1, DGCR2, DNM1L, DYNC2I2, EIF2B1, ELOVL5, EZR, FAM171A1, FOXN3, FYTTD1, GABRA2, GAL, GRWD1, H1-6, HACD2, HOXD3, IMPDH2, IVD, KPNA1, LAMA2, LIMCH1, LTK, MALT1, MED7, METTL3, MSH2, MYO6, NDC80, NDUFS4, NFKBIZ, NOL8, NOP14, NOTCH2, NUF2, PATZ1, PDHA1, PFKFB2, PIDD1, PKIG, PPP1R16B, PSMD6, RABL3, RARRES2, RASSF5, RCAN1, ROBO1, SF3A2, SNAPC3, SOCS5, SOD3, TGFBR2, TIPIN, TMEM126A, TMEM132A, TNFSF10, TRIM36, TRMT5, UBE2D1, UQCRQ, WBP1L, WRN, WWOX

Column: NIHMS882515-supplement-Supp_Table_4.xlsx-GSEA_Genesets_Analyzed-Unnamed_393
Caption: to annotate differentially enriched biological pathways (Fig. 2b, c, Extended Data Fig. 4, and **Supplementary Table 4a–f**)
Genes (71): ACVR2B, ACYP2, ATF1, ATP6V1C1, ATRX, BCL2L11, BMAL1, BRCA1, CCNA2, CMC4, CTBP2, CUL2, DDIT4, DDR1, DLX5, DTD1, EDNRB, EPB41L2, ERBB3, EVL, FARP1, FH, FOS, GDAP1, GJB1, ILRUN, KATNB1, KLF3, KLF4, LPL, MPC2, MRPL13, MSH6, NATD1, NDUFB5, NOTCH4, NR0B1, PCYT1A, PEX3, PFDN5, PHB2, PHLDB1, PJA2, PLCL1, PLPBP, POM121, PSME2, PTPRA, PUM3, SF3B2, SFXN3, SIRT4, SMARCC2, SMC3, SMDT1, SPOP, STAT3, STAU1, STK38L, TIAL1, TNFRSF25, TSPAN3, UBE2D3, UBE2I, UBE4B, UBXN6, VDAC2, WASF2, ZBTB44, ZNF189, ZSCAN21

Column: NIHMS882515-supplement-Supp_Table_4.xlsx-GSEA_Genesets_Analyzed-Unnamed_394
Caption: to annotate differentially enriched biological pathways (Fig. 2b, c, Extended Data Fig. 4, and **Supplementary Table 4a–f**)
Genes (74): ACLY, ACOX1, AKAP11, ATP2A3, BBC3, BCL7A, BMAL1, CBX2, CD46, CDK1, CDT1, CENPE, CLIC4, COL19A1, COL4A6, DDAH1, DYNLT3, ELK3, ELL3, ENG, ESF1, F11R, GNAS, GOT2, GPR160, IPO11, KCNN4, KIF20A, MAFF, MAL, MBD2, MLLT3, NAA16, NANOS1, NOP2, PCYT1A, PGGT1B, PHF1, PKP2, PLEK2, PSPC1, RHOBTB3, RNF20, RRAGA, SAP30BP, SART3, SEC24D, SENP2, SIRT3, SIRT5, SLC67A1, SMIM15, SPTBN2, SREBF2, SRPK1, TCFL5, TGFBR1, TIMM23, TIMM44, TMEM131, TMEM158, TNFRSF11A, TNFRSF1A, TNIP2, TOX, TRAT1, TRO, TUBG1, TXNRD1, UAP1L1, VPS41, ZDHHC3, ZNF367, ZNF623

Column: NIHMS882515-supplement-Supp_Table_4.xlsx-GSEA_Genesets_Analyzed-Unnamed_395
Caption: to annotate differentially enriched biological pathways (Fig. 2b, c, Extended Data Fig. 4, and **Supplementary Table 4a–f**)
Genes (74): ALDH3A2, ANKMY2, BCL11A, BICRAL, BIN1, BOK, C18orf54, C1D, C5orf15, CALR, CCDC127, CDC20, CENPE, CLCN5, CSTF3, DCTN6, ECE1, ELK1, ELL3, ERRFI1, FOXN3, FTH1, GALM, GIN1, HACD3, HCCS, HDAC7, HEY1, HNRNPAB, IGF1R, LITAF, LTB4R2, MAGOH, MAPK12, MBNL1, MECP2, NAP1L4, NOP2, NOP53, NUMB, PCGF2, PCGF6, PMEL, PMP22, PSIP1, PTPRD, PYCR1, RACGAP1, RHOC, RIMKLA, RINT1, RNF14, RPL36AL, RTL10, SAFB, SALL1, SIAE, SIRT5, SLC17A5, SLC46A1, SLX4, SNRPF, SRI, STARD7, STK4, TADA2B, TAF3, TBK1, TIMM44, TRMT1, TTF2, USP1, VASP, WDFY1

Column: NIHMS882515-supplement-Supp_Table_4.xlsx-GSEA_Genesets_Analyzed-Unnamed_396
Caption: to annotate differentially enriched biological pathways (Fig. 2b, c, Extended Data Fig. 4, and **Supplementary Table 4a–f**)
Genes (73): APEH, ARCN1, ATF3, ATP6V0E1, ATP8B1, AURKA, BCCIP, CACYBP, CARHSP1, CASP10, CD70, CDC27, CELF2, CGN, DDX39B, DHX30, DSG2, EEIG2, EFCAB14, ENDOG, ERC1, ERO1A, ETF1, FAM163A, FUBP1, GAL3ST1, GSN, HAND2, HCFC1R1, LDHD, LHX6, LTK, MAPK7, MARS2, MSL2, MTIF2, NAGK, NFYB, NOL7, NPM1, NPM2, NR0B1, OAT, PBX1, PCYOX1, PDE9A, PNO1, POLR1G, PRKACB, PSMD12, PSMG1, PTMA, RACGAP1, RAD51, RFX3, SAMM50, SERPINH1, SGO2, SLC22A4, SLC25A10, SLC67A2, SMARCC1, SMC1A, SOCS2, STON1, STRBP, TCEAL4, TFDP1, TM7SF2, TMX4, TRERF1, YWHAZ, ZNF24

Column: NIHMS882515-supplement-Supp_Table_4.xlsx-GSEA_Genesets_Analyzed-Unnamed_397
Caption: to annotate differentially enriched biological pathways (Fig. 2b, c, Extended Data Fig. 4, and **Supplementary Table 4a–f**)
Genes (71): ACAA2, ALDH5A1, BMP2, CALML4, CAPG, CCNE1, CDC123, CDC34, CDKN1B, CENPF, CIT, CLASP1, COA5, DGKI, DPF3, DPM1, DRAM1, E2F3, EMP3, FAM184A, FBXO45, FBXW8, FGFR1, FKBP2, FNDC3A, FTSJ1, GYPC, HMGB2, IFI6, LAMA2, LGALS3, MAP3K8, METTL8, MKI67, MKRN1, MTCH1, NFIA, NSRP1, P4HA1, P4HB, PAFAH1B1, PCDH18, PEA15, PER3, PGCKA1, PLD1, POU4F1, PPP1R9B, PSMA5, PTPRA, PWP1, RCE1, RFX2, RHNO1, ROBO3, RPS7, S100A10, SLC29A4, SLC6A9, SON, SRSF1, SZRD1, TAX1BP1, TEX2, TRAT1, TRERF1, TUBGCP2, WDHD1, WWP1, XPO1, ZFP36L2

Column: NIHMS882515-supplement-Supp_Table_4.xlsx-GSEA_Genesets_Analyzed-Unnamed_398
Caption: to annotate differentially enriched biological pathways (Fig. 2b, c, Extended Data Fig. 4, and **Supplementary Table 4a–f**)
Genes (70): ABCA7, ACAA1, AHR, ARHGEF9, ATG9A, BAG2, BRD2, CASP9, CDH3, CDON, CHEK1, COX10, CPAP, DGKZ, DPYSL3, ENOX2, FBXW11, FGFR1, GINS1, GLO1, GNB2, GPR176, HEXIM1, HEY1, HIPK2, IRX5, ITGB5, KCNN4, KLK6, KRAS, LARP6, MAP1S, MIEF1, MRTFB, MT1G, OGFOD3, OXSR1, PALLD, PBX3, PCLO, PHB2, PLA2G4A, PPP3CA, PTPN1, PTPN9, RAD17, RBX1, RGS16, SCMH1, SEMA6D, SHISA5, SIGMAR1, SLC16A10, SLC25A36, SORD, SPTLC1, SRSF10, STK3, STXBP1, TBK1, TBL1XR1, TET2, TRADD, TUBGCP3, UBE2D1, UNG, WDR75, XRRA1, ZDHHC13, ZNF574

Column: NIHMS882515-supplement-Supp_Table_4.xlsx-GSEA_Genesets_Analyzed-Unnamed_399
Caption: to annotate differentially enriched biological pathways (Fig. 2b, c, Extended Data Fig. 4, and **Supplementary Table 4a–f**)
Genes (70): ABL1, ADD1, AKT1, ALG13, ASAH1, ATP1A1, ATP6V1B2, ATRX, BABAM2, BCAR1, CCDC50, CDC42, CFL2, CLIP4, COL6A2, COMMD7, CYTH1, FAM110A, FAM3C, FANCF, FKRP, FOXN3, FXN, GAMT, GSK3A, GTPBP1, HAT1, HLA-DPA1, JMJD1C, KHDRBS1, KIFC1, KLHL24, LIPG, LST1, MDM2, MEA1, MTCH2, MTCL2, MYBBP1A, NABP1, NUFIP1, PBK, PCOLCE, PLEKHB2, POGLUT2, PSMG1, PTPN3, RAB1A, RUNX1, RUNX2, SERF2, SESN2, SIAH1, SIRT1, SLC9D1, SNX5, SPC25, SRI, TAF9, TESK1, TF, THRA, TRIM38, TXNL4A, UBAC2, USP46, WFS1, ZNF276, ZNF804A, ZNF85

Column: NIHMS882515-supplement-Supp_Table_4.xlsx-GSEA_Genesets_Analyzed-Unnamed_400
Caption: to annotate differentially enriched biological pathways (Fig. 2b, c, Extended Data Fig. 4, and **Supplementary Table 4a–f**)
Genes (68): AKR1B1, ANTXR1, APPL2, ARHGAP4, BATF3, BDH1, CARS1, CCNB1IP1, CDH1, CELF2, CEP43, CFLAR, COX7A2, CPSF3, CRABP2, CRYAB, CRYL1, CSNK1E, DLGAP5, EDNRB, EIF3E, ELP4, ENSA, ESD, FARP1, FLOT1, GALNT18, GCLC, GGA2, GMNN, HNRNPU, HPSE, IFIT1, IMMT, KIFBP, KPNA2, LATS2, LMF1, MAGEA1, MPG, NRIP3, PBX3, PHC2, PMM1, POLR1C, POU6F1, PPAN, PPIP5K2, PPP1R13B, PRPF40A, PTPN2, RRM2, RRN3, SIRT2, SLC16A4, SLC27A4, SLC6A9, SMC2, SNRPD3, SPHK1, ST3GAL2, TAGLN, TIAL1, TMEM165, TMEM9B, TNFAIP3, UBR7, ZRANB3

Column: NIHMS882515-supplement-Supp_Table_4.xlsx-GSEA_Genesets_Analyzed-Unnamed_401
Caption: to annotate differentially enriched biological pathways (Fig. 2b, c, Extended Data Fig. 4, and **Supplementary Table 4a–f**)
Genes (68): ACTMAP, ANGPT1, APOBEC3B, AREL1, ARHGAP5, ARID4B, ARNT2, CBX3, CCN1, CENPH, COPS5, COQ9, CTNNBIP1, DDX3X, DESI1, DNAJA1, DSN1, DST, EGR1, EPHX2, ERC1, EVL, FAM110A, FAM43B, FAM53B, GAB3, GCNA, GLUD2, GNAQ, GTF3C1, H4C16, HTT, IFIT1, ING2, INTS9, KIF3A, KRT18, LPCAT1, MT1M, MTHFD1L, MYO18A, NFIA, PARD6G, PDGFC, PLAC1, PLD1, PMP22, RBP7, RNF13, SDF2L1, SH3KBP1, SLC17A5, SLC25A3, SLC4A1AP, SLK, SNX6, SPRYD4, SRSF11, STYX, TEX261, TGFA, TIAL1, TP53I11, TUBB6, UST, UTP3, ZC3H13, ZYX

Column: NIHMS882515-supplement-Supp_Table_4.xlsx-GSEA_Genesets_Analyzed-Unnamed_402
Caption: to annotate differentially enriched biological pathways (Fig. 2b, c, Extended Data Fig. 4, and **Supplementary Table 4a–f**)
Genes (66): ACTN4, AEBP1, ALDOC, ANG, ANKRD17, ARNT, ASL, AZGP1, BCL2L13, C1orf74, CARD8, CCDC112, CD276, CDC23, CDC25C, COBLL1, CYRIA, DIS3, DPYSL3, EGR1, ELP3, EMP1, FDXR, FGF11, GMCL1, GRN, HAUS4, HUWE1, ING2, IQGAP3, KIF21A, KLF5, MACROH2A1, MAPK8, MAX, MCL1, MMP14, NAE1, NCAPD3, PARK7, PKD1, PPA1, PPP3R1, PRIM2, PTPN4, RAD17, RANBP9, RCAN1, RIOK3, RIPK2, SAMD9, SCNM1, SEC24A, SLC25A4, SMAD9, SPATA7, SS18L1, STK17B, STXBP2, STXBP6, TCF3, TCP11L1, TMEM106C, UGP2, ZMYND8, ZNF106

Column: NIHMS882515-supplement-Supp_Table_4.xlsx-GSEA_Genesets_Analyzed-Unnamed_403
Caption: to annotate differentially enriched biological pathways (Fig. 2b, c, Extended Data Fig. 4, and **Supplementary Table 4a–f**)
Genes (62): ACP1, AKR1A1, ANXA2, ATF1, BCL2, BHLHE41, BPGM, BRCA1, C9orf40, CAPN15, CASP4, CHAC1, CLDN14, CPXM1, CUL4A, CXCR4, DDX3X, DNAJC18, ELP2, EPS8, FGF13, GCLC, GLIS2, GNRH1, GPR107, GTF2B, HELZ, HSPD1, KATNB1, LUM, MACF1, MALT1, MCM10, NAMPT, NDC1, NFU1, NR6A1, NSF, NUCB2, OBI1, PBK, PCDH18, PCLAF, PNKP, POLR2E, PPP5C, PTOV1, PTPRA, RBM8A, RFXANK, RNF38, RTKN2, SFRP1, SLC25A5, SLC38A10, SWAP70, TCN1, TMX1, TOMM22, TUT7, ZNF143, ZNF362

Column: NIHMS882515-supplement-Supp_Table_4.xlsx-GSEA_Genesets_Analyzed-Unnamed_404
Caption: to annotate differentially enriched biological pathways (Fig. 2b, c, Extended Data Fig. 4, and **Supplementary Table 4a–f**)
Genes (63): ADA, AKTIP, AMOT, ARNT, ATP6V1E1, BLTP1, BRCA1, BRCA2, CALR, CAMKMT, CAP2, CD70, CLDN11, DDX1, DERL2, DPF2, ENTPD4, EXOSC10, FAH, FAIM2, FAM162A, FES, FGF12, FIGNL1, FLOT1, FOXK2, FOXM1, GAB2, GAL, GMFB, HES1, HNMT, ICA1, ITGA5, MAP1S, MED21, MRPS6, MTMR6, NHSL1, OTUD3, PCBP4, PEX6, POR, PTPRG, R3HCC1L, RBL2, RPA1, RPGR, RPS21, RXRA, SAMD1, SEMA7A, SNX30, SNX6, SP100, STN1, TIPIN, TLE1, TOPBP1, TPR, TXNRD1, USP12, XPO1

Column: NIHMS882515-supplement-Supp_Table_4.xlsx-GSEA_Genesets_Analyzed-Unnamed_405
Caption: to annotate differentially enriched biological pathways (Fig. 2b, c, Extended Data Fig. 4, and **Supplementary Table 4a–f**)
Genes (63): ADCY9, AKTIP, ALCAM, ANTXR2, ARHGAP1, ATXN7, BUD31, CARM1, CEBPD, CENPN, CHFR, COXFA4L2, CSPG5, CTNNAL1, CTSD, DDX59, EIF2S1, ELK3, ERO1A, ETS2, EXOSC10, FNDC3B, FRMD4B, GATB, GNAI1, GOLIM4, H1-2, HPS1, IDS, IGF2BP3, KBTBD6, KHK, KLK6, LDB1, LDLR, LDLRAP1, LYRM9, MTX1, NCS1, NIPBL, NRGN, NSMAF, NUSAP1, PCYT1A, PDCD5, PIERCE1, PLPPR1, PPIF, PSMD11, RPA1, SLC50A1, SNW1, TFAP4, TIAM1, TUBA4A, TUBB3, TXNL4B, UBE2A, ULK1, VCL, VPS54, WNK1, XPO1

Column: NIHMS882515-supplement-Supp_Table_4.xlsx-GSEA_Genesets_Analyzed-Unnamed_406
Caption: to annotate differentially enriched biological pathways (Fig. 2b, c, Extended Data Fig. 4, and **Supplementary Table 4a–f**)
Genes (61): ACY1, ANKRD7, ASF1B, AURKB, BBC3, C2CD5, CDK5, CIAPIN1, CNRIP1, CRYAB, CTR9, DTX4, ERCC8, FTH1, FUBP1, GRB10, HIPK2, HLA-DRA, HSPBAP1, KATNB1, KAZALD1, KPNA1, LIG1, LPL, MACF1, MLYCD, MMS19, MPI, MZT2B, NAT1, NFIX, NFKBIL1, NFS1, NHSL1, PDHB, PIGU, POFUT1, POMK, PSEN1, RASL11B, RBBP8, RTCB, RUVBL1, SHC1, SNAPC5, SOX12, SPATA2, SRP14, SUSD6, TAP1, TEP1, TIPIN, TMEM158, TNFAIP3, TRAPPC8, UBE2E2, UBXN4, UPF1, USP6NL, ZFAND6, ZNF544

Column: NIHMS882515-supplement-Supp_Table_4.xlsx-GSEA_Genesets_Analyzed-Unnamed_407
Caption: to annotate differentially enriched biological pathways (Fig. 2b, c, Extended Data Fig. 4, and **Supplementary Table 4a–f**)
Genes (61): ADM, AGPAT1, ARIH2, ATP5MC3, BCKDHB, BPHL, BRCA1, CEP162, COX6A1, CRK, CRYL1, CTSB, DEK, DENND5A, ELK1, ERCC5, FAH, FAM53B, FBXW4, G3BP1, GLMN, GRAMD2B, GRPEL1, GSTM3, IMMP2L, IRAK1, KIF11, KLHDC4, LRPPRC, LRRC1, MATR3, MYLK, NLN, NPAS2, NPM1, NUCB2, P4HA1, PAK1, PCGF2, POLR1D, PSEN2, RRBP1, RTRAF, SEMA4F, SNRNP70, SS18, SSU72, ST13, SUCLA2, TANK, TBCB, TCF19, TIAL1, TIPIN, TJP1, TKT, TNFAIP6, TSR3, TUBA4A, UBN1, ZNF652

Column: NIHMS882515-supplement-Supp_Table_4.xlsx-GSEA_Genesets_Analyzed-Unnamed_408
Caption: to annotate differentially enriched biological pathways (Fig. 2b, c, Extended Data Fig. 4, and **Supplementary Table 4a–f**)
Genes (59): ACADSB, ACIN1, AGTPBP1, ANGEL1, ANKRD36B, ARID4B, ASH1L, ATP6V1A, C6orf120, CCNB2, CEP72, CHUK, CLN5, COX6B1, CTNS, DPYSL3, EIF1B, EIF3F, EIF4H, ELK3, ERCC5, FBLN1, GAPVD1, GLG1, GLMN, GLO1, GPM6B, HPCAL1, IGSF3, IMPA2, MCM7, MRPL45, MTF2, MZT2B, NASP, NDUFA7, NPAS2, NRIP1, NRXN1, OSBPL6, PDCD5, PGM5, PML, PRKD3, RAD51, RHOBTB1, RNF138, RRAGA, SCARA3, SHCBP1, SIVA1, SORL1, SPP1, TMED3, TTLL4, TUFM, UBE2E1, UCKL1, VGLL3

Column: NIHMS882515-supplement-Supp_Table_4.xlsx-GSEA_Genesets_Analyzed-Unnamed_409
Caption: to annotate differentially enriched biological pathways (Fig. 2b, c, Extended Data Fig. 4, and **Supplementary Table 4a–f**)
Genes (57): AASDHPPT, ADAM17, AP4S1, ARL2, ATP5ME, CDT1, CLASP1, DNMT1, DSCAM, EFHD2, ELK1, ENPP2, ERBB2, ERCC6, ESS2, FAM32A, FBLN7, FBXO5, FERRY3, FXYD5, GABARAP, GNAS, GNB1, H4C8, HLA-E, IRAK2, KNSTRN, MARCKSL1, MCM2, MCM8, METAP1, MTLN, NDUFAF7, NPM1, NRP1, PCBP1, PDCD6, PKIA, PPP1R12A, RAP2A, RBL1, RIOK3, SH3BGRL, SLC35F2, SON, TM9SF4, TMC7, TMED7, TMSB15A, TRIB1, TRIM44, TUBGCP4, TYW2, UBE2N, WDR48, ZEB1, ZNF148

Column: NIHMS882515-supplement-Supp_Table_4.xlsx-GSEA_Genesets_Analyzed-Unnamed_410
Caption: to annotate differentially enriched biological pathways (Fig. 2b, c, Extended Data Fig. 4, and **Supplementary Table 4a–f**)
Genes (56): ACVR2B, AP4S1, CEBPB, CINP, CIRBP, CLK1, COX4I1, CYBC1, CYRIA, DCPH1, DEPTOR, DLG5, DTNB, DUSP14, FASTKD2, FOXC1, FUCA1, GOLGA4, GSDMD, GSTK1, HADH, IRAK1, ISCA1, KCTD7, KIN, LCMT1, MAP3K5, MAP4, METAP2, MLKL, NPM2, NR2F2, NRAS, PCGF6, PDCD7, PPP1R9A, RAB11A, RFX3, RUNX1, RUNX2, SFPQ, SGCD, SGSH, SLC35G1, SOCS5, SRP9, TAP2, TMEM97, TRIAP1, TUFT1, UBE2D3, UBTF, UPP1, USP2, ZNF205, ZNF45

Column: NIHMS882515-supplement-Supp_Table_4.xlsx-GSEA_Genesets_Analyzed-Unnamed_411
Caption: to annotate differentially enriched biological pathways (Fig. 2b, c, Extended Data Fig. 4, and **Supplementary Table 4a–f**)
Genes (54): ALDOA, ARF3, ARMCX2, BEX4, BPTF, COMMD8, CRY2, DAP3, DPY19L2, DYNC2LI1, EEF1D, EMILIN2, FRMD4B, GAL3ST1, GBE1, HACD3, HAUS1, HNRNPLL, IFRD1, IGF2BP2, IRS1, KLHDC2, LDOC1, MANEA, METRNL, MLF1, MTCH1, NAA15, NDUFA5, NFAT5, NR0B1, NUDT21, PKNOX1, PLCB1, POLR2A, POLR2D, POU4F1, PPP1R14C, PRKAG1, RAB21, RALBP1, RTEL1, RUNX2, SDHD, SGCE, SLC25A13, SMUG1, SRGN, STOML1, TCFL5, TOMM70, USP13, VEGFA, ZRANB3

Column: NIHMS882515-supplement-Supp_Table_4.xlsx-GSEA_Genesets_Analyzed-Unnamed_412
Caption: to annotate differentially enriched biological pathways (Fig. 2b, c, Extended Data Fig. 4, and **Supplementary Table 4a–f**)
Genes (56): ABR, ACVR1, ARMCX2, BMI1, CD36, CDCA7L, CFLAR, COPS9, DNAAF9, DNM1L, EEF1D, EID3, FADS2, FBXO28, FECH, FXR1, G3BP1, GNA11, GPI, GPX4, HEG1, IFI6, KIAA0513, KIF2A, MCOLN3, NARS1, NOTCH3, OXA1L, PEPD, PGK1, PIP5K1C, PLOD2, PPP6R1, RBBP4, RCBTB2, RNF14, RUNX1, SCAF11, SCD, SELENOP, SEMA3B, SGCB, SLC7A2, SNX17, SNX8, TAF6, TAF9, TERT, TIMM50, TIMM8A, TMEM177, UQCRC1, WDR43, ZMIZ2, ZNF207, ZNF302

Column: NIHMS882515-supplement-Supp_Table_4.xlsx-GSEA_Genesets_Analyzed-Unnamed_413
Caption: to annotate differentially enriched biological pathways (Fig. 2b, c, Extended Data Fig. 4, and **Supplementary Table 4a–f**)
Genes (56): ABCA2, ADH5, AKT1, ALX1, ARPC5L, ASNS, BUB1, CACNB4, CBY1, CCDC85C, CRADD, DDI2, DGAT2, DYNLL1, DZIP1, EVL, GEMIN6, GTF3A, HSP90AB1, IFT56, JARID2, KCTD5, LBH, LPCAT1, MDM2, MYH9, NET1, NSUN4, NUMBL, PIGU, PIKFYVE, PLEKHJ1, PPRC1, PRR11, RBKS, RDX, RERG, RPL18, SDHA, SF3B4, SGTB, SLC13A3, SMAD2, SOCS6, SP3, SPAG5, SREBF1, TCAF1, TEX261, TKT, TP53I11, TPP2, UBE2D1, UBE2D3, UFD1, WAC

Column: NIHMS882515-supplement-Supp_Table_4.xlsx-GSEA_Genesets_Analyzed-Unnamed_414
Caption: to annotate differentially enriched biological pathways (Fig. 2b, c, Extended Data Fig. 4, and **Supplementary Table 4a–f**)
Genes (55): ACVR1B, ADIPOR2, BCAP31, CADM4, CARD8, CFLAR, CNTN1, DHRS7, DLX5, DNM3, DUSP3, EFS, EGLN1, EMP2, ERCC3, FNBP1, GNAI1, HIRIP3, HMG20B, HNRNPDL, HNRNPLL, IGFBP7, ITGA1, LRRN3, MAPK8, MDM4, MKI67, MTUS1, NAA15, ONECUT2, PCOLCE, PEX19, PGGHG, PIF1, PIGB, PIGU, PLCE1, POFUT3, PSMB3, PSMF1, PURB, QKI, RAB11A, RBM28, RBM7, S100A11, SHISA5, SHROOM2, SIRT3, SLC38A1, SNRPB, TM7SF3, TRAK1, TUT1, ZW10

Column: NIHMS882515-supplement-Supp_Table_4.xlsx-GSEA_Genesets_Analyzed-Unnamed_415
Caption: to annotate differentially enriched biological pathways (Fig. 2b, c, Extended Data Fig. 4, and **Supplementary Table 4a–f**)
Genes (53): ACVR1B, AP2B1, BAP1, BIRC5, C6orf89, CARD8, CMTR2, COMMD7, COMT, CREBBP, DEGS1, DLG3, EIF3H, FAM81A, FBXO15, FGF7, FGFR1OP2, FRMD4B, FUCA1, GALT, GEMIN7, GNRH1, GRINA, GTF2F1, H2AZ2, HBD, HSD17B12, IFT80, ITGBL1, KCTD15, KHDRBS1, KLF4, LARGE2, MINK1, MRPS12, MYB, NAMPT, NBR1, NR6A1, PATZ1, PCMT1, PIGK, PPIB, RAD54L, RILPL2, SAP18, SDCCAG8, SHROOM3, ST3GAL4, TCAF1, WEE1, WLS, YRDC

Column: NIHMS882515-supplement-Supp_Table_4.xlsx-GSEA_Genesets_Analyzed-Unnamed_416
Caption: to annotate differentially enriched biological pathways (Fig. 2b, c, Extended Data Fig. 4, and **Supplementary Table 4a–f**)
Genes (55): AKR7A2, ALAS1, AMIGO2, ARHGAP27, ARHGAP5, AUP1, BRCA2, CASP3, COX11, CUX1, DCBLD1, EFCAB14, EGR1, FN1, GAPDH, GAS2L1, GEMIN4, HTT, IFTAP, INSIG2, KALRN, KIF14, KIF18B, LANCL1, MCOLN3, MIF, MSH3, NAA50, OPN3, PAK2, PCBP4, PDCD4, PIGB, PIGT, PJA2, PLEK2, PSMC4, PTPRE, RDH11, RIN2, RUSC1, SCUBE3, SDHAF1, SNAPC1, SNW1, SUPV3L1, TF, TGFBR2, TM2D1, TNRC6B, TXNDC12, UBE4A, UBL5, UGCG, UTP14A

Column: NIHMS882515-supplement-Supp_Table_4.xlsx-GSEA_Genesets_Analyzed-Unnamed_417
Caption: to annotate differentially enriched biological pathways (Fig. 2b, c, Extended Data Fig. 4, and **Supplementary Table 4a–f**)
Genes (54): AAMDC, ADIPOR1, ADK, ANG, B3GAT3, BCL2L13, BMI1, BRCA1, CD276, CISD2, CLDN11, DGKD, DIDO1, ELP3, ERCC2, EYA3, FGFR3, GABPB1, GCLM, GDAP1, GEMIN5, GUK1, HNRNPH3, INPP1, KCNH2, KIT, LCP1, LEF1, LHX6, LYPD6, MEN1, MKRN1, NCOA6, NDUFA5, OS9, PAPSS1, PIGF, PJA2, PKN2, PMPCB, PRKAR2A, PRPS1, RPL4, SCYL1, SNW1, SRF, STIP1, TCEAL1, TIMCC, TOP1, TTK, UBE2Q2, ZBTB14, ZNF182

Column: NIHMS882515-supplement-Supp_Table_4.xlsx-GSEA_Genesets_Analyzed-Unnamed_418
Caption: to annotate differentially enriched biological pathways (Fig. 2b, c, Extended Data Fig. 4, and **Supplementary Table 4a–f**)
Genes (55): ACVR1B, AGPAT1, ARHGEF26, B3GALNT1, BRCA1, CCDC22, CLCN6, CLDN11, CLDN12, DDHD2, DDOST, DNAJB4, ECT2, EDEM1, EIF4A2, ELP2, ENPP1, ENTPD6, EPRS1, ERCC2, FLRT1, GCA, GCLC, GEMIN5, GIN1, HS3ST3B1, INPP4B, KCNK5, LITAF, LMNB2, MALT1, MAP3K5, MAP7D2, MICALL1, MPC1, MRPS22, MYL6, NAA16, NANOS1, OXA1L, PANK1, PKN1, REST, RFC5, RPP14, RRS1, SGPL1, SHB, SLC38A1, SNX1, SREBF2, SUPT3H, TPP1, UBQLN4, UBR7

Column: NIHMS882515-supplement-Supp_Table_4.xlsx-GSEA_Genesets_Analyzed-Unnamed_419
Caption: to annotate differentially enriched biological pathways (Fig. 2b, c, Extended Data Fig. 4, and **Supplementary Table 4a–f**)
Genes (53): ACADSB, ACTB, ADISSP, AP3S2, ASNS, BKGD, BRCA1, BTF3L4, CAMK2G, CDCA3, CHPF2, CRYL1, CSTB, DAPK3, EPS8, ETFA, FBXO3, GET3, GLIS3, GMPR2, HOXA10, HYAL2, KPNB1, KRTCAP2, LGALSL, NAA16, NDUFA3, NFKBIL1, NLK, PBX1, PCBP4, PCDH17, PIGG, PMS1, PPIE, RARG, REV1, SEC61A2, SEMA4F, SH3GLB1, SLC19A1, SMIM26, SOD1, SPTBN1, SRI, SSR2, TIA1, TMEM97, TOX, UBL3, XYLT2, ZMYM3, ZNF410

Column: NIHMS882515-supplement-Supp_Table_4.xlsx-GSEA_Genesets_Analyzed-Unnamed_420
Caption: to annotate differentially enriched biological pathways (Fig. 2b, c, Extended Data Fig. 4, and **Supplementary Table 4a–f**)
Genes (51): AKTIP, ANP32A, APEX2, ATXN2, BBC3, BBLN, BOK, CENPF, CLDN14, CLGN, CLN6, COMMD3, CRADD, DDX18, DNAJC2, DNMT1, EGR2, EXOC8, EZH2, FDX1, GDI2, GGT1, GPSM1, GSN, HMGCR, IFNAR1, ING4, KDM8, KIF5B, LST1, MATCAP2, MCL1, MID1IP1, NFATC3, PATJ, PHF19, POMT1, PQBP1, PRPS1, PSMC3, RDX, RNF41, RPA1, S100B, SCAMP1, SIM2, SLC26A4, TMEM248, UQCRFS1, USP49, VDAC2

Column: NIHMS882515-supplement-Supp_Table_4.xlsx-GSEA_Genesets_Analyzed-Unnamed_421
Caption: to annotate differentially enriched biological pathways (Fig. 2b, c, Extended Data Fig. 4, and **Supplementary Table 4a–f**)
Genes (51): ABCE1, ACADSB, ADAM12, ALAS1, ANG, AP1G1, BBC3, CDT1, CLDN15, CLEC16A, CYB5R3, DNMT1, EFNA1, EIF2B5, FAM53B, FASTKD1, FKBP9, GALNT10, GALNT12, GBE1, GPR157, H4C1, ING2, LYSMD2, MOB1A, MRPL28, MRTFB, MTSS1, NDN, NR3C1, ONECUT2, PIGH, POLR1D, PPIH, PSMC1, PTPN14, PTPRG, RARS1, RCOR3, RFX3, RPF1, SCAMP1, SLC44A2, SMO, SOX13, SOX4, TIPARP, TMEM243, UBE2N, USP14, ZMYND19

Column: NIHMS882515-supplement-Supp_Table_4.xlsx-GSEA_Genesets_Analyzed-Unnamed_422
Caption: to annotate differentially enriched biological pathways (Fig. 2b, c, Extended Data Fig. 4, and **Supplementary Table 4a–f**)
Genes (50): ABCE1, ACAT1, ADAM10, ASIC1, ATOX1, ATP5PF, ATXN1, B4GALT6, BEST1, BMI1, CACYBP, CCDC71, COL9A3, DDHD1, DMRT2, DOLK, DVL1, EGR1, FCHSD2, GDAP2, GLIS2, GLMN, GMPS, GPALPP1, HNRNPA1, HPF1, MAP4K2, MFN2, NAA15, NEDD4, NFKBIA, PCGF6, PCTP, PIGB, PJA2, PRPF4, PYROXD2, RYK, SND1, SOX21, SPEN, SPSB3, THADA, TIGD5, TM9SF2, TUBA4A, VANGL2, WEE1, ZBED3, ZMYND11

Column: NIHMS882515-supplement-Supp_Table_4.xlsx-GSEA_Genesets_Analyzed-Unnamed_423
Caption: to annotate differentially enriched biological pathways (Fig. 2b, c, Extended Data Fig. 4, and **Supplementary Table 4a–f**)
Genes (51): ADCY9, ANKRD13C, AQR, ARHGAP1, ARHGEF28, ARLN, ATP8B1, C1D, CD83, CLEC2D, CORO2A, CYP2U1, DDB2, EIF4G2, FHL2, FOXK2, GBE1, GLS, HCFC1, HP1BP3, IFNAR2, KIF20A, KLF3, LEF1, MPG, MYBL1, MYO6, NHSL3, NINJ2, OGFR, OGT, PDCD5, PIGC, PKNOX2, PRKCA, PSMG1, RAD50, RFX3, RFXAP, SCML2, SPRING1, STIP1, TGOLN2, TIAM1, TRIM3, TRIP13, UBFD1, USB1, VPS35, VPS72, ZNF404

Column: NIHMS882515-supplement-Supp_Table_4.xlsx-GSEA_Genesets_Analyzed-Unnamed_424
Caption: to annotate differentially enriched biological pathways (Fig. 2b, c, Extended Data Fig. 4, and **Supplementary Table 4a–f**)
Genes (51): ADPRM, AGMAT, AP2A1, ATP1B3, ATXN3, BECN1, CCN2, CDC25A, CDK10, CDK5, CEBPZ, CKLF, CRKL, DIAPH3, DLST, EPHB3, GNG11, GPD1L, GRHL1, GXYLT2, HCFC2, HMGB2, HSP90AA1, KDM1A, LDOC1, MCM2, MTF2, NDUFV2, NINJ1, NR6A1, NRXN1, PAK1, PDCD6, PDGFRA, PDLIM5, PGM5, PTPRZ1, SAMD9, SCN1B, SEC63, SHMT1, SLC1A5, SMAD5, SRSF9, STRAP, TMEM59, TTC33, UCK2, WBP4, ZNF335, ZSCAN21

Column: NIHMS882515-supplement-Supp_Table_4.xlsx-GSEA_Genesets_Analyzed-Unnamed_425
Caption: to annotate differentially enriched biological pathways (Fig. 2b, c, Extended Data Fig. 4, and **Supplementary Table 4a–f**)
Genes (50): ABHD17B, ADIPOR1, ARMH4, ATP1A1, ATR, BUD31, C2CD5, CALR, CSK, DDI2, DGUOK, DLX1, EHHADH, ERO1A, GDE1, GLIPR2, GNAS, H2AZ2, HBEGF, ITGB1BP1, KIF4A, KLHDC2, KLHL22, LMAN1, LTBP1, MAP4K1, MCM3, NEDD4L, NF2, NOL8, NUDT21, PDCD7, PDLIM2, PRKAR1B, PSMC3IP, RAB14, SCLY, SNRPA1, ST13, STC2, STX18, TATDN3, TAX1BP1, TCF7L2, THRAP3, TMX4, TXNDC12, WDR90, XK, YRDC

Column: NIHMS882515-supplement-Supp_Table_4.xlsx-GSEA_Genesets_Analyzed-Unnamed_426
Caption: to annotate differentially enriched biological pathways (Fig. 2b, c, Extended Data Fig. 4, and **Supplementary Table 4a–f**)
Genes (50): A2M, AGL, AKIRIN1, AKT3, ANGPTL2, ARL2, ATP6V1B1, CEBPG, CITED2, CNIH1, COPS7B, DAP3, DCBLD1, ENAH, ERC1, FDPS, FZD3, GADD45G, IFI6, IFT46, INHA, KDM5B, KHDRBS1, KLHL17, KLHL8, KRIT1, LIPA, LRRC59, MRPL3, MRPS25, MRPS26, MTCL1, MXD4, OTUD6B, PDCD4, PLCB4, PRRX1, PUM2, PURA, RRM2, SCD5, SERBP1, TEP1, TNFRSF1A, TRPC4AP, UBN1, VTI1B, WTAP, ZBED5, ZNF629

Column: NIHMS882515-supplement-Supp_Table_4.xlsx-GSEA_Genesets_Analyzed-Unnamed_427
Caption: to annotate differentially enriched biological pathways (Fig. 2b, c, Extended Data Fig. 4, and **Supplementary Table 4a–f**)
Genes (50): CAND1, CHUK, CLCN5, COMT, CTSC, CYBRD1, DNAJC18, EEF2, ETS1, EVI2A, FAM131A, FECH, FH, FRMPD1, FZD2, G3BP1, GLRX, HIPK2, HIVEP2, HMG20B, HSP90AB1, IGFBP7, ITSN1, KLF7, LZIC, MEN1, MPHOSPH9, MRPL39, NDUFB5, NDUFS2, NOL3, NPAS2, NUCB1, OSBPL11, PARP1, PDE4DIP, PRKCE, PTP4A1, RBM6, RND3, SBF2, SEC24D, SLC35A3, SOX8, STRAP, SYNJ2, TEP1, TRPC4AP, YPEL1, ZNF70
